Source: Rummagene, which extracts columns of genes from supplementary tables. Genes are given as human symbols even where the study used another organism, and not in the table's order.

Genes (2246): TGS1, SRSF3, SACM1L, CHMP2A, DIAPH1, BCL11B, HLA-DRA, LBR, CCDC69, CAPZB, DAPK2, SNRNP40, GOLIM4, RBM43, TCEAL8, CD2BP2, UBE2I, ZEB2, GTF3A, NDUFAF3, TRMT112, GID8, PDCD5, ATF4, PSMD14, IFIH1, MRPL17, PSMB2, CASP1, LCK, ZNF683, PDRG1, PML, RNF8, MRPS22, TNFSF13B, MRPS9, TNRC6B, NDUFS8, PSMD3, PHPT1, PNP, DDX3Y, VKORC1, TXN, DNAJC15, GLIPR2, ZFP36L2, IVNS1ABP, PPP1CA, GLTP, RMP24, CLPX, CXCR4, KAT6B, NDC80, SF3A3, NUDT1, H2AC20, NDUFS6, SLC25A3, CORO1B, EGLN2, RASGEF1B, FKBP8, KHDRBS1, RPP25L, ARCN1, MRPL47, ATP2B1, THYN1, CASK, FIBP, MIF4GD, BUB3, TMC8, YBX3, IER3IP1, ZNF480, IRF1, C1orf35, ACOT13, ZNHIT1, DCTN5, NDUFB10, CCL20, OXNAD1, SET, INIP, CISD2, AHNAK, ZMYM4, NDUFB5, SLC39A7, RABIF, XCL1, GZMK, PHF19, SNX20, GZMB, GBP1, PRMT9, GORASP2, ANKRD39, TRAFD1, RSAD2, HSPA1A, DAD1, TRABD, CMAS, IER2, PPP1R18, TECR, EID1, EMC6, UTS2, MAST4, ME2, NDUFAB1, ZNF281, PHF20, EEF1G, HINT2, ISOC2, APOBEC3F, GTF2H3, TMPO, SDHAF1, ESCO1, TMEM256, GALM, PARP12, HNRNPH1, ARHGDIB, MCUR1, TRAPPC2L, SUSD3, CLN3, PIGC, TESC, DEK, UQCC4, NMRAL1, ZNF226, MT-ND2, DCAF11, CTBS, POLR2I, AMD1, THAP11, PYM1, RBMX, ZNF708, CAND1, PTGER4, ATAD1, NDUFS7, NBL1, FABP5, ZC3H12A, OGT, IGFLR1, RAE1, EXOSC7, UBASH3A, HLTF, MRPL49, NDUFA8, GPR183, MIEN1, LYPLA1, VOPP1, GIMAP7, MCRS1, YTHDF2, KLF6, SYNGR2, UCP2, PLEKHF1, FLNA, YIPF5, OPTN, IL2RG, ZBTB24, PGLS, SMARCE1, LZIC, CD2AP, RUVBL1, TNFSF12, ARLN, SRGAP2, AGA, VPS28, COG4, CCDC47, TRIM4, SF1, PSMC5, AIDA, SMARCAD1, VAMP4, IFI27L1, AAGAB, RING1, SHKBP1, ZNF580, GSK3B, PPP1R14B, MIIP, TNIP2, SLC38A2, IMP4, SIVA1, PCNA, HLA-DRB5, SKA2, NOL7, RHOG, PCED1B, RABL6, PSMD6, TMEM109, HPS3, DCPS, MRPS34, GIPC1, SNX1, PDCD10, ARPC1A, SNU13, TMEM106B, RALB, DNTTIP2, ASB2, PNPT1, UBE2T, CMPK1, YME1L1, CSRNP1, MT-ATP8, NDUFA2, DNAJB9, YEATS2, KLRK1, RABAC1, DRAM2, IFIT3, LAG3, SH3BGRL3, ZDHHC3, CYB5R4, LCMT1, NAA38, RTCB, CNIH1, CDKN2A, GPR171, GNAI3, SCCPDH, NOP10, PHF5A, GNL2, RBX1, COX6A1, TTN, MRPL34, COX5A, UBA2, SIRAL2, HELLS, AP3S1, UBE2E3, AP2M1, CCL3, PDE4D, HLA-DMB, PSMA3, PDAP1, MAD2L1, RAD9A, VCF1, IFRD1, SSH2, PYCARD, AKAP13, SNAPIN, MAEA, IER5L, SCO2, RNF6, SUMO3, TARS3, MICAL2, SENP1, PPT1, YEATS4, ICE1, IMMT, RNF125, TUBA1A, OAS3, CDC27, TLN1, POLR2A, FYTTD1, UBE2D1, MT1E, RGL4, SF3B6, BSDC1, MLKL, URM1, KLF13, KIF20B, HLA-DPA1, COPB2, CREBRF, SIPA1L1, SDHD, FAM133B, DNAJC9, YTHDC1, MYO7A, TXNL4A, PGK1, RAB11A, FOS, LYSMD2, AGPS, CTSD, ACAA2, EPSTI1, ZFAND5, TRMT6, MYDGF, SPRING1, CCNH, NIN, TRIM26, GFM1, AIP, CLSPN, CINP, CCNT1, ZNF567, HSP90AA1, ATXN1, TOR1AIP1, KIF11, HECA, MRPL35, TMED5, PAGR1, SPON2, REEP3, CIAO1, NDUFB9, HEXIM1, TIMM8B, MDH1, RIOK1, COPE, MYL12B, CCT7, SLC3A2, WSB1, ADGRE5, PPIL3, IFIT5, PSMC3, TMEM106C, RGS16, TMEM223, UBE2V2, ITGAL, GGCT, TIFA, OAS1, POLR2H, EIF1AX, BSG, ST3GAL1, CEP57, HADHB, CORO1A, BAX, ACSL4, NKTR, IL27RA, PTRHD1, MRPS6, PALM2AKAP2, NDUFS2, MAPK6, TSC22D3, PFN1, ZFR, RBCK1, CMTR2, UBA5, PSMB3, MZT2A, LAMTOR4, TMEM167A, ACTB, PNRC1, MRPS26, GPCPD1, DUSP5, AATF, VAV1, ANP32E, WDFY1, IRF2, CISD3, PTPN6, ACTR1A, PYCR2, TPMT, BTN3A2, BUD31, VPS72, TADA3, TNRC6C, IL32, MRPL21, LINS1, MIF, TIPARP, M6PR, CBR1, BRD1, ELK3, RUFY1, ZDHHC12, SIGIRR, ECI1, MED8, CCM2, ETHE1, CPNE7, LAT, DUSP11, MEA1, THUMPD3, DTD1, YPEL2, KLF9, VPS37A, WDR74, POP5, ORMDL2, STRBP, DDRGK1, CAP1, PHB1, TSFM, ERH, ARPC2, HERC4, SH3BP1, TOMM7, HTT, TIMMDC1, EMC8, TNFRSF1A, NUDT2, MRTO4, GCC2, GIMAP5, RORA, TDP2, NDUFA11, ATRAID, PIM3, HM13, TMA16, BBLN, CTSA, TMEM248, TPGS2, CAPRIN1, TRAPPC1, MT-ATP6, EIF1, BST2, APAF1, COMMD4, RPA2, SNRPC, SLFN5, DHRS4, LENG8, LMNB1, MBNL1, PHYKPL, IMP3, TM7SF3, PSMB10, PLEC, EXOC5, CLTB, LAGE3, DTNBP1, KMT5B, SASH3, PBDC1, SUMO1, AKR7A2, IFIT2, CPSF6, CARD16, ADAR, SNRNP35, MRPS10, TSPAN5, OCIAD1, PIN1, DCXR, MSMO1, TRA2A, DEF6, TMX2, RAB33A, LYRM4, TUSC2, XRCC5, IKZF1, CD83, COMMD3, JKAMP, TRMT13, ATF7IP2, ID3, CTSH, GADD45A, PSMA7, GPAA1, PARK7, CD59, MOB1A, SPCS1, UBE2J1, MTAP, NTAN1, HDAC1, MLLT3, TAP1, PMEPA1, PIGP, MAP2K3, JUN, UBE2F, CYC1, ERCC1, SPPL2A, NOB1, ECI2, MYL6, STARD3, CCT3, RAD50, F8A1, ZFAND2A, PSMB1, CKS1B, MDM4, BCAS4, METTL23, ROCK2, TMBIM4, MRPL4, LAMTOR1, GIMAP6, CSF1, SEC22B, MT-ND4L, RRAGC, BAD, TNFSF14, CBLB, ARL14EP, FNTA, TIMM13, POP4, TXNDC12, C15orf61, BTF3, SRSF5, PPP1CC, GFUS, CD47, SRSF7, HAUS2, PNN, ARL4A, BCL2, ARL6IP1, CCT2, R3HCC1, UBE2R2, KRT81, JUNB, IAH1, TSSC4, WDR26, NIPA2, CDV3, BCL10, NHERF1, PIH1D1, UBXN4, ANAPC13, NINJ2, VEGFB, FBXO6, BLVRB, ZNF770, PRDX3, CCDC82, C19orf12, SLC25A46, LAMTOR2, SRRT, TNFSF9, RASSF1, UQCRC1, ARFRP1, EFR3A, RAB10, TMEM87B, KDSR, HERPUD2, ACTR1B, SLC2A3, API5, SRI, CCT6A, SFT2D1, UCHL5, ZBP1, HMCES, DNPH1, SRP9, B3GAT3, CCL4, ITK, AHSA1, KIF2A, ANXA2, CCDC12, COMT, UTP18, GSTO1, HIVEP3, CAMK1, PIK3CG, SRPK1, DEGS1, ACO2, TUFM, FCHSD2, NSD1, HSPA8, HSP90AB1, IFNAR2, ACTR6, UPP1, NFYB, TMEM140, SLAMF6, HSPA6, RGS1, GTF2A2, VPS35, FUOM, NKG7, PHF11, ZNF593, ZMPSTE24, MAPKAP1, CALCOCO2, SERPINB1, TFPT, PDCD1, BIRC3, PRCC, KIF13B, LSM7, FKBP1A, YWHAH, PPIA, PDIA4, PYURF, NDUFB11, CARS1, GIMAP1, PRPF31, PPWD1, ERAP1, SIT1, FAM111A, LSM5, NDUFC2, IFI6, MRPL12, NDUFA9, NQO2, SNX3, ST8SIA4, CHCHD1, COTL1, PTPN7, GTPBP8, ISG20, ALOX5AP, ARHGAP9, LAIR2, CCNDBP1, NDUFB4, PITPNB, NAA60, RNF5, PPP1R10, TMBIM6, PMM1, GART, MRPL19, IFITM2, SLBP, APBB1IP, STK38, SRGAP3, POLR1H, ENDOD1, STX10, EPC1, BRK1, TRIM56, ANXA11, ZNF22, MAD1L1, PCMT1, MT-ND4, NAPA, MRPS15, SLC25A38, EEF1E1, NUDT5, GBP3, AP1S1, MRPL15, PTTG1, RNASEH2C, CXCR3, VTA1, JMJD1C, VMA22, HSPA1B, CHCHD10, GLT8D1, PA2G4, MT-ND5, BLVRA, SDAD1, ATXN7, MRPS24, PSME2, SBDS, SYT11, AURKAIP1, AGFG1, FAM89B, LRRFIP2, NENF, HACD4, CAPN2, IRF7, RNF181, TSG101, ARID5B, DPF2, ZNF106, PSMD8, DNAJA2, LARP7, LSM10, POLR2J, NUP50, HCFC1R1, MRPL38, CERS2, HMGN2, PIM1, PARP1, NCK2, SSR2, TPM3, RNMT, ZFP36, SF3B4, STAT4, CAMK4, MAP3K4, MRPS12, NHLRC2, GABARAPL1, WAPL, RAC2, TRIM22, TOX2, CKAP5, DDX39A, SLC25A11, PPP4C, CD226, ASB8, ZFAND1, HRAS, GINM1, KATNA1, RAD1, CCDC50, MRPS33, CCDC124, NUBP1, FEZ2, PDCL, OAZ1, GADD45GIP1, DPH3, PIGF, RSBN1, ZNF107, RAB7A, MRPL51, BCL7C, CYCS, NDUFA7, EMC2, GOLGA7, ANXA7, MCL1, NUDCD2, C14orf119, SERPINB9, ATXN10, GSS, INPP4B, ACP5, ACTR10, CCZ1, PLSCR1, HSPB1, DDX3X, COMMD10, NOC2L, CHMP2B, MALSU1, PRPSAP1, SS18L2, ZNF706, SNX5, MCFD2, DDX21, CALR, CD69, RNF34, WDR54, TRAF3, TESPA1, SAMD9L, SLC52A2, ILF2, C22orf39, EEIG1, TP53RK, NUP37, CD99, PPM1G, SMC6, NELFE, KPNA3, COA3, C21orf91, CCNL1, ORMDL3, PSMB8, COMMD5, SYTL2, MCM3, MRPL2, GPSM3, LAMP1, NCOR1, NUCB1, BAK1, RRP7A, CSRP1, FAM199X, EIF5, HYCC1, SDF2L1, TFAM, COMMD9, TAP2, TMEM203, TRIM25, TXN2, ACADM, INSIG1, DUSP2, ST6GALNAC6, SUPT4H1, HARS1, SMC4, PDE4DIP, PRPF19, RNASEH2B, ZMIZ1, INPP5F, TSPAN17, PRDM1, RUNX1, SDF2, GNG5, PFKFB3, DPP7, NEDD8, LASP1, MPST, LY6E, THOC7, ZNF688, MT-CO3, FDFT1, SSNA1, NCF4, AKNA, C8orf76, PPP1R15A, NR4A2, SNAP29, TKT, EIF4E2, APOBEC3C, IPCEF1, NR4A1, SNAP23, KXD1, RIT1, TMEM134, TSN, PTK2B, KDM5C, CHMP5, NSMCE1, OGFR, SMAP2, MSH2, HTRA2, DNMT1, TCF7, MRPL27, AAK1, PAK2, PLK3, BIN1, GIMAP4, MT-CYB, COPB1, TMEM18, EGR1, HIPK1, GBP4, RALA, CREM, HSPE1, JUND, CMTM6, TIMM10, ZNF37A, LEO1, ZRSR2, TOB1, BCLAF1, DTX3L, HAT1, SCAMP2, PPIB, PER1, MT-ND6, SRSF2, USP1, CAPNS1, ICOS, SUCLA2, STAU1, FBXO33, FKBP5, MPV17, TPM4, TOX, BTG2, SIRPG, ATIC, SERINC5, SNRPG, DIP2A, MRPL20, NDRG1, ECHS1, C3orf38, CUTC, STK4, CRTAM, KDM2A, GPS1, UBE2L3, PSENEN, TSPYL2, PSMB5, PPIH, CIB1, GIT2, MRPL50, HERC6, CLNS1A, ZMYM5, EIF2S1, HDDC2, PANK2, TMEM11, GPR108, IRF9, UFSP2, GBP2, EIF2AK2, TMEM222, SRSF6, RAB8B, CYB561D2, PHB2, APBA2, CPD, GCLM, DPM2, GTF3C6, ACTR3, YIPF3, SDHC, CUEDC2, SORL1, GLUL, SLC25A45, UBB, TMEM14A, TCEA1, CIAPIN1, CUL2, CTR9, GPATCH11, SMIM12, CCDC85B, SMC2, CCNG1, PGM2, GRSF1, SMNDC1, C1orf174, ARPC5, HADHA, MCM5, DENND2D, EXOSC10, MSL3, TSLIG3B, GALNT2, KRAS, SLC16A3, EIF6, SNRPN, CD70, CEP250, H2AZ1, SF3A2, UBALD2, RAB35, NSMCE4A, JAGN1, TRIM8, NRBP1, MGAT5, CD74, DBNL, ATM, IVD, KLRD1, MRPL32, IKBKG, S100A11, RRP36, NUDT4, EIF4EBP2, PARP8, HDDC3, SPATS2L, THAP5, DNAJC7, NIPSNAP1, LGALS9, DOK2, NUDC, VPS26B, IFI44L, PUF60, SNAPC5, GUK1, STAT2, ELOF1, TRIM27, RAB11FIP1, ARL6IP4, ACAT1, HSBP1, EXOSC1, RNASEK, RAD17, SEC13, CACYBP, HNRNPD, EXOSC3, CHCHD5, CFLAR, HMGN1, TRAF1, DAXX, FAM53C, MRPS30, HPRT1, PEPD, PPIE, UBE2V1, ARHGEF6, HERC1, PSMD12, TMED3, HAPSTR1, ATP1B3, GPI, UBC, C1QBP, TBC1D1, GYPC, CNDP2, FTSJ3, FIS1, MITD1, SNF8, ZFAND6, ARL1, MTIF3, MAFF, TEX264, MRPL13, PSMA6, LGALS8, ISCA2, NUB1, SURF2, UQCR10, PHACTR2, GSTK1, NUDT21, UBXN2A, OCIAD2, HEBP2, WDR76, CD151, GOSR1, IDI1, GYG1, USP10, CDC123, TFRC, PDXK, DNAJB6, ATP6V1F, EBPL, FAM3C, USB1, JMY, DUT, CAST, RHOC, ADCY3, CXCR6, FAM217B, POMP, FCMR, CD44, LMNA, PCBD1, GDI2, PCBP2, CCDC59, HERC5, NUDT22, NRAS, SKIC8, PPP3R1, ITM2C, MGME1, TMEM14C, TMEM230, LRRC59, ZDHHC5, TXNRD1, CD164, BRMS1, NMI, RRM1, RAB8A, PSMD13, TOMM22, HAVCR2, UQCRFS1, CD320, SHISA5, REXO2, IL7R, SSB, STRADA, TIMP1, MYCBP, GNAI2, EIF3M, EPS8L2, CDC14A, PEX2, XCL2, CDK2AP2, EIF4A2, PEF1, PUS7L, TXNDC9, CDCA4, TXNDC15, RPIA, RBM42, MARCKSL1, PRKAG1, CELF2, MRPL52, PFDN1, MRPS11, SERTAD2, RGCC, MRPS14, YIF1A, CAAP1, SNRPB, AGTRAP, DENND4A, SNX6, STAMBP, KIF22, MRPL14, FKBP3, PNKD, HAUS1, TPD52, UNC50, POLD4, CDIPT, LSM1, ASF1A, VRK2, ANP32A, RNF187, CFL1, COPZ1, PSMG1, BTG1, MTG1, MX1, SERTAD1, PLEKHF2, GADD45B, GLO1, SLC25A39, ZNF267, COMMD2, RNF19A, MCM7, SPTLC2, FDPS, ZNF331, APEX1, CNPY3, MRPS16, FYN, RMDN1, TSEN15, UQCRC2, MPHOSPH6, GABARAP, CHMP1A, NDUFC1, STRAP, ZNF609, JMJD6, PDIA6, PSMC2, CENPM, NICOL1, DDX5, SPRY1, REL, HIRIP3, CD38, GSDMD, MRPL41, HMG20B, NUTF2, DGUOK, HERPUD1, NUSAP1, HDLBP, PSMB4, COA6, NR1H2, PTPN11, STX6, ZDHHC24, CCT5, PPP4R2, HDIP1, ZNF195, SRSF9, TRAF5, CMTM3, CSK, MGAT2, NBN, DDIT3, FBXO22, SCO1, ARPC5L, PPP2R5C, CDK9, MED27, APH1A, ATF1, MT-CO2, BAG5, BTN3A3, ELF1, ATG3, CENPF, CCND2, ANAPC10, TCP1, ALAS1, YBX1, MRPS7, CHD2, BLOC1S2, NCF1, TMED7, FAM78A, OXA1L, HLA-DQA1, FAAP20, PIK3R1, PSMG3, SMIM19, GCHFR, PPP1R15B, TTC1, CHMP4B, MEAF6, CBX3, UBE2L6, MFF, TRIM21, TXNIP, POLR2G, TSPO, EIF4EBP1, NDUFB2, CDKN2C, PRELID1, BRD2, PGGT1B, VDAC3, RTP4, ARPC4, ESD, SF3B2, ACADVL, H3-3B, CLIC3, KCTD20, RPA3, KLF2, VPS29, SCP2, ETFA, GLRX3, IFNAR1, MRPL37, RRAGA, TRAPPC3, NIP7, LBH, TXLNA, RSPRY1, MAGED2, SDHB, MLEC, NFE2L2, MRFAP1L1, MFAP1, MEI1, PSMC4, UBE2S, CD7, TRAF3IP3, ZNHIT3, TWF2, CLIC1, DYNLRB1, RPUSD3, FBXW2, USP7, HIGD2A, IFI16, SAMD3, TRIM38, USP14, RDX, ACAT2, NOC3L, ARPC1B, MRPS35, IDH2, AUTS2, NDUFA12, TACC3, BAG1, COX8A, TMEM9B, ECHDC1, SH3GLB1, NDUFV2, FAS, TOR1A, DOCK10, KRCC1, STX18, NDUFB8, ITGB7, PMF1, PDE6D, LARP4, SP3, ZNF146, PPP1R11, PSMG2, HSPH1, VPS4A, C1D, SUPT16H, POLR2F, VRK3, RIPK1, BCAP31, SAT1, ZCCHC17, BRD9, NEDD1, CALHM2, ERP29, JTB, TMEM181, DUSP1, SPP1, DCTPP1, CD79B, IFITM1, HNRNPH3, ANXA4, OXLD1, NEU1, UBLCP1, RILPL2, PAFAH1B1, NXPE3, TBK1, CBX1, SUZ12, LEPROTL1, DGCR6L, VHL, RPAP3, RAD23A, PTEN, EXOSC8, ARFIP1, TUBB4B, PRIM1, INTS6, COX5B, DERL2, PRKD3, NOSIP, RNF20, ZNRF1, MVP, JOSD1, PAFAH1B3, CDC42, DUSP23, LYPLA2, FKBP15, SDCBP, TFDP1, R3HDM1, TRIM13, USP9Y, MRPS18B, ERGIC2, PKM, PSMD11, PLEKHO1, CYTIP, BCL2L11, PLRG1, BRIX1, AHR, CYB5A, OAS2, C19orf53, NAB1, ZNF766, SLC25A28, TBPL1, NCOA4, TMUB1, RHOA, B4GALT5, FAM177A1, AASDHPPT, DHFR, DDX60, ATOX1, LRPPRC, TYW3, NSL1, IFI35, UQCC2, RFXANK, SUB1, PRDX4, MYL12A, ELP6, CAT, ECH1, PARP14, ARHGAP26, SCOC, STK17B, ZNF428, NIFK, EIF2AK1, MAPKAPK3, COPS3, SNX2, CASP8, NCAPD2, MTCH2, DNAJC4, APOBEC3H, EIF2AK4, PTGES3, TBC1D10C, TIGIT, HIF1A, UBE2J2, ACP1, CASP7, HSH2D, UQCC3, SMARCB1, NME1, BABAM1, CSTB, RPP30, CCDC92, RSBN1L, ZMAT5, CHMP1B, CDKN1A, ST8SIA1, RASSF5, PURA, CUL1, CKAP2, CLPP, APIP, IL6ST, CNPY2, CCT8, STOML2, GOLGA8A, AZI2, CTSW, SCNM1, GAPDH, RANBP1, LSP1, SLC30A1, CISD1, FERMT3, SAMM50, ACTL6A, PGAM1, AFTPH, WDR1, SLF2, PRDX5, ANXA1, MRPL46, PELI1, NINJ1, MYL6B, CEBPG, SMIM10L1, CTSZ, MT-CO1, TNFSF10, VAMP5, SRM, ASPM, TINF2, MED7, APOL3, SP110, SNX9, MCM4, SNTB2, NT5C, DYNLL1, SRA1, ARL4C, CITED2, EML2, GTF2H1, PAIP1, C15orf40, PCGF5, NOTCH2, SRGN, PSMA1, PRDM2, NUP62, MGMT, RPP38, IFI44, LIMD2, SRP68, ENSA, MOCS2, SAMD9, STK39, MYLIP, TOP2A, SDHAF2, CNOT6L, WDR83OS, RLF, POLR3K, GFER, MDFIC, GMNN, RNF113A, AP3M1, MPG, UBAC1, KDM6B, TXNDC17, LTV1, ARL2, HNRNPAB, TRAT1, RNASET2, ARID1B, LIMS1, TMEM263, VPS41, UTP23, TNFAIP8, TMEM70, NCBP3, TARS1, CYRIB, RFC4, USP37, TM9SF2, TBCB, SPAG7, TAF10, TOMM40, MACROH2A1, TSTD1, CCNB1IP1, RAC1, AREG, ARMCX6, PIM2, MYG1, CXCL13, CNIH4, MRPL40, TOR3A, RUNX3, CYB5B, ATP6V0B, THAP6, CD5, SYTL3, ZBTB20, UBE2Q2, VRK1, S1PR4, HSD17B10, AKR1A1, DNPEP, SH2D2A, MLLT6, MRPS18C, PDCD2, PXK, SAMSN1, POLD3, LAMTOR3, ATG101, ZNFX1, SMAD7, TNFRSF25, GHITM, GMPS, SDF4, PSME3, RAD51C, SLC25A5, GMCL1, NDUFB3, KRT86, COX6B1, FAM120AOS, NDUFB6, MAGOHB, USP18, ANKRD28, NABP2, MYD88, DDX42, AAMP, JAML, GALNT11, NAA20, DR1, HELZ2, HSPD1, STMN1, FOSB, CLDND1, FADD, TRAPPC4, LGALS3, TMEM50A, RSRP1, TRAPPC5, NSF, CD4, RSRC2, LYRM1, NDUFS3, ARL3, BARD1, SERF2, GLRX2, MT-ND3, ARMC1, ETNK1, EED, MCM6, DYRK2, TMED9, AGPAT2, VPS25, RBM39, ETFB, GMFG, DCLRE1C, FAM32A, KDM6A, LSM2, MYADM, NOL12, DDX27, DCTN2, STK25, MRPL54, NOL11, BTBD1, POP7, SYAP1, RHOF, ELOVL1, HNRNPR, AKAP5, NGRN, CD101, DDX24, ATAD2, PDCD6, MRPS18A, YWHAG, MAGOH, MRPL43, KLRC1, FBXL15, SSBP4, SUCLG1, IFNG, ENO1, STAT1, RMND5A, BACC1, DIMT1, USP36, VTI1B, ZC3HAV1, PTPMT1, CORO7, THAP7, NIT2, RFX7, LAYN, GALK1, CNP, CBX6, ZNF524, POLR2E, ZNF32, TMEM126B, PHF6, SLC25A24, PIK3IP1, TPR, MRPS23, ABT1, CLTA, MRPL9, SLC38A1, PRDX6, FXYD5, RAB11B, DDOST, WBP4, HLA-DRB1, NELFCD, FASLG, BTG3, LSM12, EFHD2, FLOT1, GNAS, RFC2, SRP54, SPCS2, C1GALT1C1, HDAC3, KIAA2013, RICTOR, ETS1, ARRDC3, LDHA, BATF, ZNF511, TMEM165, SLC7A5, ACTA2, YWHAB, CDK4, TMEM123, ZNF831, CNOT11, RASGRP1, HLA-DPB1, CD55, FEM1B, ENOPH1, HAUS3, MPLKIP, AGGF1, COMMD8, RCN2, RAB4B, OASL, MRPL48, LYZ, GAB3, PPCS, GPR155, LRIF1, ARPC3, STIP1, PARL, EIF5A, NT5C3A, DLG3, IQGAP2, CBX5, RAB3GAP1, MSH6, C1orf122, MRPL36, ADRM1, SPAST, COA4, MDM2, STAT6, ELK4, BANF1, TRIM69, RDH14, HPCAL1, FUS, FN3KRP, GUSB, ZNF83, PRKCH, ALG13, ARL2BP, WAS, HMGCS1, PHLDA1, PHAX, MRPL28, TRA2B, ATP6V0D1, PHF1, LYRM2, NDFIP2, MMADHC, MRPL22, ANAPC11, MRPL18, RIGI, ABHD14A, BMI1, TAGAP, PSMB9, SLC5A3, CCDC43, DDX59, MAP3K8, NDUFAF4, ZCRB1, TMEM141, SHMT2, RAN, CHMP4A, TNFAIP3, AK2, TRIAP1, NUBP2, MRPL11, HMGN3, SSBP1, HLA-DMA, YWHAQ, NAA10, ABHD13, ALDH9A1, ATF3, CHLSN, NME6, SOD1, YPEL3, PSMA5, IL2RB, TUBB, TSR2, APOL6, TXNL1, PDZD11, CDC26, DNAJC17, STAMBPL1, GAR1, UBE2G1, FOSL2, PDIA3, IQGAP1, CENPK, MRPL55, SNRPD3, TRIM59, PPID, MAD2L2, ZHX1, FLYWCH2, HTATIP2, DUSP10, HNRNPH2, NFKBIA, TPI1, ABCD2, PPA2, NKAP, ZNF675, MED13L, MT-ND1, FDX1, DRG2, PFDN6, LIMA1, SCML4, ILK, PREX1, SH3BGRL, JOSD2, TMEM179B, MRPL44, GPN1, ANXA5, CNPPD1, TPX2, IDS, SEPHS2, NME2, ARL8A, GMEB1, LSM6, PRR13, NHP2, PSMF1, PPP1R7, ADH5, SNX4, NPTN, ATG2A, KDM1A, MTHFS, BCAP29, MED11, LAP3, RALY, CASD1, AP2S1, EIF1AY, PRDX1, G3BP2, SMIM7, RANGRF, DCUN1D5, TALDO1, NHLRC3, KLRG1, TNFRSF18, ACTG1, CTSB, AKR1B1, SAFB, GBP5, MTA2, PPP4R3B, RNF139, HACD3, HPGD, PPAN, UROS, HNRNPF, SMIM15, RFTN1, H1-4, SPTSSA, IFT25, MYBL1, DCTD, KRABD5, INTS10, PDHB, TMEM208, RER1, PSMD4, ZNF141, GPALPP1, PNISR, PARP9, SNIP1, SUMO2, ISG15, C19orf25, LTAP1, WSB2, TMBIM1, APOBEC3G, COPS4, APMAP, SGK1, GDE1, PPIP5K2, HIPK2, DCK, KDM4C, COMMD7, CALM3, MT1X, DNAJB14, HSPA4, MRPL57, TRANK1, THAP1, PLEK, HIGD1A, SNRPE, IFIT1, ITGA1, CISH, MGAT1, MGAT4A, IER5, NAMPT, TLE4, CASP3, TNFRSF4, CD37, PMAIP1, UBE2Q1, LDHB, REEP5, ATAD5, MIDN, GZMA, PTTG1IP, CCR5, SRFBP1, UBE2D2, DDX60L, SNRNP25, VDAC1, FBXO5, BLOC1S1, DECR1, CDC5L, XAF1, FBXO9, ARL6IP6, ISCA1, TEX30, CCND3, IKBIP, TYMS, VPS37B, ELF2, NAGK, RNF168, KRIT1, CST7, XRN1, PSMC1, LUC7L2, UBE2N, NDUFB7, MDH2, OLA1, EBNA1BP2, TMX1, CD27, SNAP47, MLX, DCAF13, CLTC, AK6, PSMA2, PSMB6, RAB27A, ZCCHC9, BCOR, CBLL1, BLCAP, EXOSC6, DAZAP1, ATPAF1, PSME1, EDF1, MTHFD2, YPEL5, CHN1, TIMM17B, DLD, RBL1, CARHSP1, NFKBIZ, FEN1, MTRFR, NELL2, MRPL16, CSNK2B, GABPA, EMG1, CLK1, SNRPD1, PFDN4, HIBCH, ARIH1, MOB4, SEC11A, TYMP, FOXP1, FRMD4B, DRAP1, SH2D1A, NECAP1, IL16, AKAP9, MTX1, SIRT7, UBN1, MRPS28, KMT2B, MTHFD1, DNAJB1, PSMA4, USP39, MKI67, APOL2, SMS, ARF5
Column: 41467_2026_70715_MOESM5_ESM.xlsx-Supplementary_Data_3-Unnamed_5

Genes (990): CHORDC1, CHMP4B, EMC7, ATP11B, HERPUD1, IRF7, TARDBP, MSN, C1QBP, CLEC2B, FKBP3, ZBTB16, LUC7L3, PGK1, ISG20, SLC25A5, FBXO11, SIVA1, EIF3G, MDH2, ACTG1, MYBL1, PRDX2, CD53, TNFSF8, ISCA1, MAPK14, IRS2, MOCS2, CDV3, AGO2, MAPK1, SMIM20, LTB, TUBA1A, OAS3, PLIN2, C1orf162, CA5B, TNFSF14, SCP2, PPP1R15A, BIN1, NACA, ZMAT2, TSR3, OAS1, COX5B, EIF3L, SIPA1L1, NFAT5, ARGLU1, TMEM14B, UQCRFS1, MYL12B, IL2RG, MKNK2, JAGN1, UBE2Q1, BCAS2, TNFSF13B, COPS2, TSPO, PSMB3, MRPS33, POLR1F, SF1, HMOX2, LIME1, MCTS1, SRP9, GGCT, HSPH1, TIMP1, LYAR, MORF4L1, PSMA7, ZNF831, RHOB, ZNF331, POLE4, HSPA5, BAG1, FTH1, ARLN, EIF1AX, MT2A, CTSW, FAM50A, ZBED5, UXT, TMEM59, LAPTM4A, PIK3IP1, H2AX, HINT1, TUFM, SCML4, IFI27L2, ITM2A, NOSIP, POLR2J3, YWHAZ, OLA1, BSDC1, TMED2, YPEL5, RNF7, HSPA8, CCNI, MRPS7, OGT, PSMD2, MRPL11, WSB1, FBL, JMJD6, POLR2J, CCL4, KPNA2, VDAC2, CNBP, GYPC, PAN3, LSM4, WASF2, EIF3F, SRSF5, PYURF, EBPL, FAM107B, EIF2S2, TRIM56, ARID1B, ZFP36L1, UPF2, VAMP5, FXYD5, LEF1, NDUFB11, SC5D, ZFC3H1, APC, HSP90AB1, CCDC117, FKBP11, TRADD, PCIF1, JUNB, LTN1, FOXJ3, NPM1, BTG3, HNRNPA1, UFC1, ATP1B3, MPG, CLNS1A, C1orf56, TLE4, SAMHD1, DPP4, CDC26, NDUFS4, RNF115, DNAJC15, ATP6V0E1, RLIM, PGLS, HIGD1A, EDF1, SH3BGRL3, TXNL1, DNAJB4, ANKRD36, IFT20, CPD, DDOST, SF3B6, LRIF1, MACF1, BAG3, NFE2L2, CREM, MAF1, TIMM13, GABARAP, ALKBH7, PFN1, CRELD2, TM2D1, ITPA, VAMP8, ICE2, RSL1D1, OSER1, MRFAP1, MTPN, ANP32A, RAB5C, TUBB4B, IL4R, AKNA, ARPC1B, ARL3, PSMB6, NSMCE1, B2M, H2AC20, DCXR, SURF1, EEF1D, MAP1LC3B, MKLN1, SNRPD2, RHOA, ANP32B, PSMD7, KLF2, ATP6V0B, BORCS7, MRPL23, RNF139, RWDD1, CD40LG, CFAP20, PCSK7, ANAPC16, PPP1CA, FOS, PER1, TECR, TPM3, UBB, NEU1, UHRF2, CEBPB, HYCC2, MRPS24, POLE3, DYNC1LI2, POLR2I, COX8A, SNTB2, JMY, ID2, ASCC3, OST4, TXN2, ARL4C, SSR3, SLC7A5, FKBP4, NFATC2IP, MRPL40, MZT1, HNRNPH1, NDUFA1, ATM, STAG1, CD83, DNAJA4, SNRPA, DDT, PASK, RAB2A, NUCB2, GFUS, SNX9, CD3E, TAF10, PMF1, PRKRA, NDUFS5, CUTA, DNAJB9, ITGAE, EXOSC6, TXNDC12, TPT1, SLK, HSPA1A, VPS51, GUK1, EIF1, NFKBIA, BACC1, TOMM7, C12orf57, LSM5, ERP44, LDLRAP1, UQCRB, TNFAIP3, CCT4, PICALM, ANKRD44, MXI1, MGST3, RILPL2, FUNDC2, C18orf32, TMEM230, COX14, CFL1, PFDN2, IER2, COTL1, FOSB, HOPX, JUN, GON4L, EIF3H, KGD4, ARHGDIB, TMEM219, TMSB10, RBM3, SNRNP200, NDUFA13, THOC7, STX10, PTGER4, NUDT2, YEATS4, ICAM2, NXT1, GTF3A, COXFA4, POLR1D, BAD, FAM162A, IKZF1, FKBP5, DHRS3, AHSA1, SF3B5, TSPYL1, TMEM259, CD52, TMEM126A, PRPS1, PAXBP1, SAP30, EIF3E, GNG10, SEC61G, PSME1, SQSTM1, VPS13C, S100A6, RBM7, DNAJB6, ARL6IP4, MRPL33, SPON2, PGAM1, ERGIC3, STAT5B, ANKRD36C, VBP1, CAMTA1, TP53BP2, PCBP2, TCF20, ETHE1, NEDD8, COX5A, CD69, ETS1, MYL6, SLF1, PRMT1, BCL2L11, MAT2A, PPIA, MMADHC, COX6B1, BHLHE40, DUSP23, PARK7, CXCR4, METTL5, PAIP2, FIBP, DDIT4, PPP1R11, DDIT3, OXNAD1, VMP1, TOMM20, DNAJC19, ALOX5AP, EIF1B, TTN, PLK3, DDX17, ARID5B, UBE2L3, BOLA2, HDDC2, PITHD1, TSC22D3, GPR183, CITED2, AP1S2, NDUFB4, PRDX4, PCF11, GABARAPL2, LSM3, SETD2, PNPLA8, MPC2, ZCRB1, H1-3, ZC3H12A, ATF3, HSPA6, PIM3, BEX2, JUND, ATP6V0C, VAPA, FUS, MYO1G, VEGFB, ARPC3, HAUS1, PLEKHJ1, UBA6, ARPC2, TPGS1, MDFIC, MRPL47, GPR65, TUBA1C, ALG5, RSL24D1, NCOA2, PSME2, CD3D, ROMO1, SLC30A1, UPP1, RSBN1, CHCHD5, GPSM3, GZMM, PLCG1, AZIN1, SRI, ARF3, CKLF, PDE4DIP, DUSP5, PHLDA1, SERP1, MZT2B, BCL10, COX7A2, APRT, RGCC, NFU1, RPF1, MRPL9, ZNF622, P2RY8, COX6A1, UBA52, MAP2K1, OASL, RPN2, SLBP, DSE, PMAIP1, ADD1, UQCRQ, S1PR4, PHF20, MPHOSPH6, RNF216, PRKAG2, LAMTOR1, YBEY, XBP1, ATP6V1F, DNAJB1, S100A10, EIF3K, METTL9, BRD9, MORF4L2, NHP2, SKP1, SSR4, CKS2, EBP, ENO1, PNRC1, MYLIP, SLC25A39, CLIC1, CEBPZOS, BORCS5, RPA3, LTAP1, PSMC5, IFNG, COMMD6, CYTIP, CDKN1A, PNP, C22orf39, MOB3A, AURKAIP1, PLAC8, KLF10, SBDS, SOCS1, TMEM107, SNRPB2, GSPT1, ARL6IP5, SLC20A1, TAF9, PPP1R15B, S100A4, NOL8, SSH2, CCL20, DUSP10, RNF125, MAP2K2, SRPRB, PFDN5, SNU13, DGCR6L, IER5L, SLC5A3, DNAJC9, SLC25A6, TMEM243, FOXN2, A1BG, HSPA1B, KLF9, TMA7, NDUFB2, B3GNT2, UBC, NDUFB7, COX16, CNST, PTGES3, FAM177A1, PUM2, TPRKB, TCP1, ATRAID, GTF2B, RNASEK, GHITM, ZC3H15, UQCR11, GZMA, ELF1, SDHAF3, SIK3, RIPK2, VDAC1, CD55, CDK5RAP3, GOLGA8B, GAB3, BTN2A1, IER3, CD226, PBDC1, PPA1, SNRPC, EIF3M, YWHAH, C12orf76, BOLA3, ATF6B, ARF1, STX8, MGA, MYDGF, DBF4, EIF3D, CMTM7, TMEM256, N4BP2L2, SUMO2, MT1F, BZW1, EMC6, COX7C, LAMTOR5, ABRACL, DCAF16, CHRAC1, SNRPB, CARD8, EMC3, SUMO3, TRAT1, CD3G, PNISR, GSTP1, MRPL10, SPCS1, SYNE2, TNF, NKTR, AP3M2, SMDT1, STIP1, DUSP2, COX4I1, AFF4, SEL1L3, NDUFAB1, PEPD, ERP29, RAP1A, EEF1A1, IPCEF1, DDHD1, ANKRD12, AKT3, IDH2, TMSB4X, PSMB7, GLRX5, BCCIP, SYAP1, EIF5A, CTNNB1, KDM4C, POLR3GL, NME1, KRTCAP2, SMCHD1, PTMA, SSR2, MGAT5, HSPD1, SRGN, NDUFA11, ODC1, POLR2G, GMFG, MBNL1, TSR2, HSD17B10, DEDD2, AKIRIN1, EZR, CCND3, MOB2, PABPC4, PDAP1, LEPROTL1, SNRPF, TRAPPC2L, CASP6, TAGAP, NSA2, PRKCB, SAT1, MRPL3, ELL2, INTS6, SNF8, UBALD2, TMC6, MT1X, TXNIP, NGRN, DCTN3, TBCA, SNRPG, ITM2B, TMEM238, RNF19A, IMPDH2, DHRS7, DTD1, CCDC167, RAB9A, KDELR2, TMEM258, DUSP1, ERCC5, HMGB2, POMP, OSTF1, ADSL, COX7A2L, COX6C, IER5, CCDC59, ARHGAP4, RGS2, PHB2, PDE4D, C19orf53, EEF1B2, GPX4, ATXN1, EID1, INO80D, RBM33, NAP1L1, AP2S1, MXD1, ANKRD28, STOML2, TIFA, WDR26, KLRB1, PRKX, SMAD7, BTG1, TP53INP1, TMED10, UBE3A, GGA1, RCN2, NDUFA7, ATP6V1G1, NDUFAF2, ICAM3, DENND1B, EWSR1, CCR6, FIS1, CDC42EP3, PSMD9, ICOS, DBI, PFDN4, DSTN, IFITM1, METTL4, SMG7, EVI2A, MRPS15, POLR2L, LITAF, MYSM1, SERTAD1, EIF2A, ITGB1, TSTD1, BTG2, TAGLN2, MAL, WDR83OS, PTGER2, MLXIP, CHCHD2, PRDX5, TRAPPC6A, STRAP, SAP18, FBXO32, INSIG1, NDUFB5, KLF6, BTF3, KLF3, MIF, SOCS3, ARRDC3, GADD45B, NR4A1, SMAP2, TRRAP, NDUFS6, EIF3I, CSNK2B, TMEM65, BLOC1S1, ZFP36, DOK2, PRDM1, ACYP1, NCOA3, FABP5, ZFP36L2, UBL5, NOL7, CNOT6L, HIGD2A, PEBP1, ETF1, EEF2, YBX1, SSBP1, ACTB, GATAD1, NUTF2, EIF2S3, PDZD11, UBE2S, ARHGEF1, GRAP2, TRAPPC5, UBXN7, BRK1, TXNL4A, ILF2, ANAPC15, TOMM22, OGFRL1, SS18L2, ZNRF1, HSPB1, BBLN, GPR171, UQCRH, GRPEL1, SEC61B, MIDN, RHOH, SEC11A, RELB, SATB1, ARF5, PIK3R1, H1-10, NME2, PIM2, SYTL2, NABP1, OSTC, PSMG4, PDCL3, YWHAQ, KDELR1, SRSF7, PFKFB3, MYL12A, ANXA1, HEBP2, SYNJ2, MBD2, SARAF, MYADM, LAMTOR4, HCST, SNRPN, PIBF1, EMP3, SLC25A3, MECP2, PSMA2, NSMCE3, AKIRIN2, C1orf122, MTFP1, PTRHD1, ZNF655, CORO1B, PRELID1, KRT10, CSRNP1, SRP14, DHX15, NIN, SNAPC5, PIGP, IL7R, AREG, TRIP11, NCKAP1L, CCR4, NDUFC2, LDHB, JTB, CFAP36, CHMP1B, SMIM19, SMURF2, GRHPR, NUDT1, CALM1, DNAJC8, LSM1, PLEC, NDUFB9, MRPL54, TIPARP, FBXO33, CLPP, MOB4, SMS, PLGRKT, BNIP3L, RGS10, CCDC6, PQBP1, PRELID3B, IBTK, PNO1, ASH1L, G3BP2, HNRNPA0, RNF213, DYNLT1, PPIB, SUMO1, TOB1, UBE2M, PLEKHF1, PTPN1, BRI3, SESN1, MAGOH, CACYBP, PSMB2, GAPDH, H3-3A, H3-3B, EIF4A3, ATP6AP2, CYCS, DAD1, KDM5B, ORAI1, HSD17B11, EEF1G, TMEM141, NR4A2, PSMB1, TET2, PTPMT1, MT-ND3, UBXN1, S1PR1, FAU, PPM1B, MYG1, PEX16, IGBP1, UBE2A, PIN1, MED30, CDC42, TOMM5, HSPE1, HSP90AA1, SAMSN1, BCL7C, R3HCC1L, GADD45G, IDH3G, ADAM17, COX7B, CCR7, ALYREF, CAMLG, NFKB1, CD48, POLR1E, PELI1, ETFB, LAMTOR2, RGS16, TNFSF12, C9orf78, MRPL18, RBM8A, CENPK, TGIF1, MOAP1, MT1E, SERF2, NDUFA6, VPS28, PSMD8, COPE, SCAND1, RWDD3, UBR2, HLA-DRB5
Column: 41467_2026_70715_MOESM8_ESM.xlsx-Supplementary_Data_6-Unnamed_6

Paper: PMC12979737 (part 1 of 3)
